Source: Rummagene, which extracts columns of genes from supplementary tables. Genes are given as human symbols even where the study used another organism, and not in the table's order.

Genes (231): A2ML1, ACLY, ACTB, ACTN1, ACTN4, AHCY, AHNAK, ALDH2, ALDH7A1, ALDH9A1, ALDOA, ALPK3, ANXA1, ANXA8, ARFGEF3, ARG1, ASPRV1, ATP1A1, AZGP1, BLMH, C16orf96, CALML3, CAPN1, CAPRIN1, CAPZA1, CAPZB, CASP14, CAT, CCDC66, CD44, CENPE, CLIC1, CLTC, COL1A1, COL5A1, CPA4, CRNN, CST6, CSTB, CTSC, CTSD, CUX1, DCTN1, DDX1, DDX17, DDX3X, DDX3Y, DHX9, DMBT1, DNAH3, DUSP14, ECM1, EEF1A1, EEF2, EIF3B, EIF4A1, ENO1, EPRS1, ESYT1, EVPL, EZR, FABP5, FAM120A, FASN, FGFR3, FLG, FLNA, FLNB, FLNC, FSCN1, FSIP2, GAPDH, GBP6, GDI2, GGH, GLG1, GOLGA2, GOLGA5, GOLIM4, GSTP1, HAL, HARS1, HDLBP, HNRNPM, HNRNPU, HNRNPUL2, HSD17B4, HSP90AA1, HSP90B1, HSPA1A, HSPA1B, HSPA5, HSPA8, HSPB1, HSPD1, IARS1, IL36G, ILF3, IMPA2, IQGAP1, ISG15, ITCH, ITGA3, ITGB1, IVL, KHSRP, KIF5B, KLK5, KLK7, KPNB1, KTN1, LACRT, LAMP1, LARS1, LDHA, LGALS3BP, LMAN2, LMNA, MAGED1, MAP4, MATR3, MCM7, MOGS, MSH2, MTHFD1, MX2, MYH9, MYO1C, MYOF, NCCRP1, NEU2, NIBAN2, NIPBL, NPEPPS, OGT, PALLD, PEBP1, PFKL, PFKP, PFN1, PGD, PGK1, PGM2, PIGR, PIP, PKM, PLEC, PLS3, PLXND1, PNP, POF1B, PPL, PRDX1, PRDX5, PRPF6, PSMA2, PSMA3, PSMA5, PSMA7, PSMB1, PSMB2, PSMB3, PSMB5, PSMB6, PSMD1, PSMD2, RPL11, RPLP0, RPLP2, RPS3, RPS6KA1, RPSA, RRBP1, RRM1, S100A11, S100A14, S100A16, SBSN, SCEL, SEC16A, SEC23A, SEC23B, SEC23IP, SEC24A, SEC24B, SEC24C, SEC24D, SEC31A, SERPINB1, SERPINB12, SERPINB2, SERPINB3, SERPINH1, SFN, SLC3A2, SLFN11, SLURP1, SMC1A, SMC2, SMC3, SMC4, SPRR1B, SPRR2D, SPRR3, SPTBN1, STAT1, STATH, TFRC, TGM1, TGM3, TGM5, TKT, TPI1, TPM3, TTN, TUBA1C, TUBB, TUBB2A, TUBB2B, TUBB4B, UBA52, UBAP2, UBAP2L, UPF1, VCL, VCP, VIM, XRCC5, YWHAZ, ZC3HAV1, ZZEF1
Column: 41419_2021_3589_MOESM2_ESM.xlsx-SEC23B_WT_DMSO-ID
Caption: All analyses are included in the figures, tables, and **Supplementary Data**  Dataset 1

Genes (182): A2ML1, ABCF2, ACLY, ACSL4, ACTC1, ACTN1, ACTN4, AHNAK, ALDOA, AMOTL2, ANXA1, AP2A1, ATP1A1, ATXN2L, BAG3, BAG6, BRCA2, C3, C4A, CALML3, CALML5, CAPRIN1, CD44, CFL1, CKB, CKM, CLINT1, CRABP2, CST3, CST6, CSTB, CTSV, DCBLD2, DDX1, DDX17, DDX3X, DDX3Y, DHX9, DPYSL2, DYNC1I2, EEF2, EIF3B, EIF4A1, ENO1, ENO3, ESYT1, EZR, FAM120A, FLNA, FLNC, GFPT1, GLUL, GOLGA2, GOLGA5, GOLIM4, GSN, GSTP1, H2AJ, H2BC12, HAL, HNRNPU, HPS6, HSP90AA1, HSP90AB1, HSPA1B, HSPA5, HSPA8, HSPB1, HSPD1, HSPH1, IARS1, IL36G, ILF3, IMMT, IQGAP1, ITGB1, IVL, KHSRP, KIF5B, KPNB1, KTN1, LAMB3, LARS1, LCN2, LDHA, LMNA, MAGED1, MAGED2, MAP4, MTHFD1, MX2, MYH1, MYH2, MYH4, MYH7, MYL1, MYL11, MYO1B, MYO1C, MYOF, NONO, NUFIP2, OS9, P4HB, PABPC4, PALLD, PEG10, PFKP, PFN1, PGAM1, PGK1, PHLDB2, PKM, PLK2, PLOD2, PNP, POF1B, PRPF6, PRSS2, PSMD1, PSMD2, PYGM, RANGAP1, RNF40, RPL12, RPL23, RPS7, RPSA, RRBP1, S100A11, SEC16A, SEC23A, SEC23B, SEC23IP, SEC24A, SEC24B, SEC24C, SEC24D, SEC31A, SERBP1, SERPINB3, SERPINB4, SERPINB5, SERPINH1, SFN, SLC3A2, SLURP2, SMC1A, SMC2, SMC3, SMC4, SNAP91, SND1, SNX9, SPINK5, SPRR1A, SPRR2E, SQSTM1, STAT1, TAB2, TARS1, TFRC, TNNI3, TPI1, TPM1, TPM2, TPM3, TRIM21, TUBA1B, TUBA1C, TUBB, TUBB2A, TUBB4B, TUBB6, UBA52, UBAP2L, UPF1, VIM, XRCC5, YOD1, YWHAZ, ZC3HAV1
Column: 41419_2021_3589_MOESM2_ESM.xlsx-SEC23B_WT_MG132-ID
Caption: All analyses are included in the figures, tables, and **Supplementary Data**  Dataset 1

Genes (141): ACLY, AHNAK, ALB, APOA1, APOA2, ARFGEF3, ATP1A1, ATP5F1B, BDP1, BPIFB1, C3, C4A, CANX, CAPRIN1, CCDC66, CD44, CFL1, CLTC, CP, CTSD, DCTN1, DDX1, DDX17, DDX3X, DHX9, DNAH3, EEF1A1, EEF2, EIF3B, ESYT1, FABP5, FAM120A, FASN, FGA, FGB, FGFR3, FGG, FLNA, FLNC, FSIP2, GLG1, GOLGA2, GOLGA5, GOLIM4, HAL, HBA1, HBB, HDLBP, HNRNPU, HPX, HSD17B4, HSP90AA1, HSPA1A, HSPA1B, IARS1, ILF3, IMMT, IQGAP1, ITCH, ITGA3, ITGB1, KHSRP, KIF5B, KPLCE, KPNB1, KTN1, LACRT, LARS1, LTF, MAGED1, MAP4, MATR3, MCM7, MOGS, MSH2, MTHFD1, MUC19, MYH9, MYO1B, MYO1C, MYOF, NCCRP1, NIPBL, OGT, PALLD, PCK1, PFKP, PKM, PLEC, PLXND1, POF1B, PRDX2, PRPF6, PSMD2, RNF20, RNF40, RPE65, RPL11, RPS6KA1, RPS7, RRBP1, RRM1, SAA1, SEC16A, SEC23A, SEC23B, SEC23IP, SEC24A, SEC24B, SEC24C, SEC24D, SEC31A, SERPINB12, SLC3A2, SLFN11, SMC1A, SMC2, SMC3, SMC4, SPRR1A, SPRR1B, STAT1, TCN1, TFRC, TGM1, TRIM28, TUBA1B, TUBA1C, TUBB, TUBB2A, TUBB2B, TUBB6, UBA52, UBAP2, UBAP2L, UPF1, VCL, VCP, VIM, XRCC5, ZC3HAV1
Column: 41419_2021_3589_MOESM2_ESM.xlsx-SEC23B_V594G_DMSO-ID
Caption: All analyses are included in the figures, tables, and **Supplementary Data**  Dataset 1

Genes (167): A2M, ABCF2, ACLY, ACTC1, ACTN1, ACTN4, AHNAK, ALB, AMOTL2, ANKRD13A, ANXA2, APOA1, APOA2, ARFGEF3, ARG1, ATXN2L, BAG3, BAG6, BLMH, BRCA2, C3, C4A, CALML3, CAPRIN1, CASP14, CAT, CD44, CLINT1, CST6, CTSD, DCBLD2, DDX1, DDX17, DDX3X, DHX9, DYNC1I2, EEF2, EIF3B, EIF6, EPPK1, ESYT1, EZR, FAM120A, FASN, FGB, FGG, FLG, FLG2, FLNA, FLNB, FLNC, GFPT1, GGCT, GOLGA2, GOLGA5, GOLIM4, HAL, HBB, HCFC1, HDLBP, HNRNPU, HNRNPUL2, HPS6, HSD17B4, HSP90AA1, HSP90AB1, HSPA1A, HSPA1B, HSPA5, HSPA6, HSPB1, HSPD1, HSPH1, IARS1, ILF3, IMMT, IPO5, KHSRP, KIF5B, KPNB1, KTN1, LAMB3, LARS1, MAGED1, MAGED2, MAP4, MATR3, MCM7, MFN1, MTHFD1, MYH14, MYH9, MYO1B, MYO1C, MYOF, NCCRP1, NCDN, NPEPPS, NUFIP2, OS9, PABPC4, PALLD, PEG10, PFKP, PHGDH, PHLDB2, PIGR, PKM, PLEC, PLK2, PLOD2, POF1B, PRDX1, PRDX2, PRPF6, PSMA7, PSMB3, PSMB6, PSMD1, PSMD2, RANGAP1, RNF40, RPL11, RPL12, RRBP1, SAA1, SEC16A, SEC23A, SEC23B, SEC23IP, SEC24A, SEC24B, SEC24C, SEC24D, SEC31A, SERPINA12, SERPINB12, SERPINB7, SERPINH1, SLC3A2, SLFN11, SMC1A, SMC2, SMC3, SMC4, SND1, SNX9, SQSTM1, STAT1, TAB2, TARS1, TFRC, TGM3, TRIM21, TUBA1B, TUBB, TUBB4B, TUBB6, TXN, UBA52, UBAP2L, UPF1, VCL, VCP, VIM, XRCC5, ZC3HAV1
Column: 41419_2021_3589_MOESM2_ESM.xlsx-SEC23B_V594G_MG132-ID
Caption: All analyses are included in the figures, tables, and **Supplementary Data**  Dataset 1

Paper: PMC7985502
